Paper: PMC5223155
Source: Rummagene, which extracts columns of genes from supplementary tables. Genes are given as human symbols even where the study used another organism, and not in the table's order.

Column: bcj2016120a.nxml--Unnamed_0
Genes (12): ASXL1, CEBPA, DNMT3A, FLT3, IDH1, IDH2, KMT2A, NPM1, NRAS, RUNX1, TET2, WT1
